Paper: PMC2858668
Source: Rummagene, which extracts columns of genes from supplementary tables. Genes are given as human symbols even where the study used another organism, and not in the table's order.

Column: pone.0010312.s005.xls-Sheet1-Gene_Symbol
Caption: probe sets representing the three major subtypes of NSCLC – ADC, SCC, and LCC (**Table S4**)  NSCLC Histology Signature (long) ADC∶OT ratio Ratio of average expression in ADC samples/the other NSCLC samples (SCC and LCC) SCC∶OT ratio Ratio of average expression in SCC samples/the other NSCLC samples (ADC and LCC) LCC∶OT ratio Ratio of average expression in LCC samples/the other NSCLC samples (ADC and SCC) ADC mean 2log transformation of mean expression value in ADC samples (average of all Erasmus MC samples = 0). SCC mean 2log transformation of mean expression value in SCC samples (average of all Erasmus MC samples = 0). LCC mean 2log transformation of mean expression value in LCC samples (average of all Erasmus MC samples = 0). ADC SD Standard deviation of mean expression value in ADC samples SCC SD Standard deviation of mean expression value in SCC samples LCC SD Standard deviation of mean expression value in LCC samples.(0.15 MB XLS)  Click here for additional data file
Genes (364): COL4A5, XKRX, PPM1E, KLHL13, DHCR24, GOLT1A, PPARG, CHD7, HPGD, CAPNS2, RGS7, GEN1, RBM20, HSPD1, PBLD, TRIM29, TWIST1, STMN1, SENP5, PTER, SMPDL3B, ADH7, LIN28B, KRT7, CST6, TUB, NRARP, DDAH1, SKP2, MYOF, FRMD6, CCDC77, ZNF667, MYEF2, ABCC5, FMO5, CD55, DOCK5, TMEM108, FOXJ1, NETO2, DNAJC15, RAB17, CENPF, DLL3, ITGB8, PPP1R14D, INPP4B, DLX6, FOXE1, SLC1A4, RAB38, PLS1, C1orf116, SFTA2, PROX1, CDS1, MLPH, ADM, LCN2, VASH2, CLDN3, NTN4, PERP, CLCA2, LPCAT1, AQP3, AKT3, IGFL1, FSD1, C1orf210, TBL1XR1, ADCY1, ELAVL4, MGLL, MTMR11, FRMD4B, NPTX2, NECTIN4, SPRR3, PIR, KRT6A, GOLM1, FAM110B, RNF135, COL7A1, PON3, RAB27B, S1PR5, SPRR1A, MMP16, SGPP2, RAD51AP1, SFN, DTNA, KCNK5, KCNH2, NECTIN2, ARHGAP44, LACTB2, ERBB2, TP63, ABCC6, TET1, PLAAT3, CBR3, ALOX5AP, TTLL4, SLC6A8, ADGRG6, CBLN2, ADAM28, SLC2A1, STC2, SERPINB1, CCDC68, SH3GL2, TMEM40, SNAI2, KRT15, PON2, DST, COL2A1, ATP11B, DRC8, TMEFF1, KRT18, NOSTRIN, STON2, TMEM125, ELAVL3, ST18, ABCA13, NCAPD2, NRXN1, MSLN, PLAC8, PLLP, SGMS2, DMRT2, ELOVL2, ITGA3, S100A10, GPR87, ABCC1, BHMT2, KRT13, TPRG1, SACK1D, BMAL2, SLC60A1, CHGB, GJB2, TMPRSS11D, SOX11, S100A14, ZNF804A, SACK1C, BUB1, BCL2L15, CBX2, ZNF750, HSD17B11, CEBPG, HPN, MST1R, ALDH3A1, KRT14, CENPV, IRF6, B3GALNT1, LAMB3, CFAP251, VSNL1, CRACD, DNAH5, LRP6, SERPINB2, FOXD1, SERPINB3, KCNE3, CDH2, ORC6, GJB5, CPM, CDCA3, DPYSL5, S100P, YEATS2, NEK2, GNAZ, PTGFRN, CXCL17, ATP11A, ICA1, PIGR, ACSL5, TFAP2A, ULBP2, KRT16, MPPED2, SLFN5, TGM2, MAOA, RBPMS, PIGX, DIPK2A, CRMP1, IL20RB, GLCCI1, TOP2A, SPDEF, TJP3, FRMD5, CARD6, WDR72, SLC4A4, C18orf54, HOXC9, GNG4, WNK3, ENPP5, SDC4, LMO7, INSM1, UBE2C, GDAP1, MALL, PAFAH1B3, NUF2, PSAT1, FOXA1, LYLDT1, SOX15, CBFA2T2, TACSTD2, CKAP2L, GCHFR, S100A2, LIFR, MEX3B, CYB5R2, DAPL1, PPL, FGB, KIF14, DLX5, SCN2A, TBC1D32, DLG1, DNALI1, ATP1B3, IGF2BP2, S100A6, CGN, FZD5, FJX1, DENND2C, KIZ, EVA1C, BCL11A, STEAP4, CD109, MEX3A, NRTN, RAB25, FANCL, JAG1, GPNMB, RHOU, SPRR1B, CPD, CLIC3, AMOTL2, SLC16A1, GRAMD2A, LIMCH1, SUCLG2, OCLN, HOXC10, KLF5, BUB1B, PRR15L, S100A11, CACNA1A, BICD2, PTPRZ1, PGAP4, ELAVL1, CD1A, GJB6, TENM2, GRHL3, CLDN1, LONRF3, LGSN, COBL, KRT17, MUC1, SERPINB13, PKP1, SPRR2B, CSTA, PDE11A, FGFBP1, BLMH, TFPI2, PGF, RORC, ERBB3, AGR2, KIF1A, TPX2, RPS21, TRA2B, AURKA, VPS8, SLC26A9, AGR3, ALDH3B1, PRKX, SYTL1, ZWINT, COL4A6, PTGES, MYO5C, ARTN, NTRK2, FGA, HES2, SLC44A4, LIMA1, DSC2, DACH1, NREP, GKAP1, ABCC3, TMC5, F2RL1, PPP1R14C, FOLR1, NDN, KRT6B, CAPRIN1, UPP1, NDE1, GBP6, SLC6A14, ASXL3, METTL8, FAM13A, S100A16, TAS2R14, ENPP4, NKX2-1, EIF5A2, LYPD3, CALML3, ESRRG, MAL2, PIMREG, KCNN4, PRL, ID4

Column: pone.0010312.s003.xls-Sheet1-Gene_Symbol
Caption: expressed in all NSCLC samples was determined as the Tumor Signature (Fig. 2A and **Table S2**)  NSCLC Tumor Signature (long) T∶N ratio Ratio of average expression in NSCLC samples/normal lung tissue T mean 2log transformation of mean expression value in NSCLC samples (average of all NSCLC and normal lung tissue = 0). N mean 2log transformation of mean expression value in normal lung tissue samples (average of all NSCLC and normal lung tissue = 0). T SD Standard deviation of mean expression value in NSCLC samples N SD Standard deviation of mean expression value in normal lung tissue samples.(0.05 MB XLS)  Click here for additional data file
Genes (129): ZNF385B, COL6A6, KIF2C, TPX2, BTNL9, GKN2, HPGD, MAMDC2, ADRB2, MAD2L1, ASPM, ATP1A2, PDE5A, MCEMP1, PODXL, CLDN18, GLDN, IGSF10, ADIRF, TCF21, VEPH1, PDZD2, FILIP1, FAM107A, KANK2, ADAMTS8, CCNB2, HSD17B6, SH2D3C, SCARA5, CDC20, INMT, FABP4, FMO2, ACADL, UBE2C, PCLAF, MTARC2, CCNB1, TOP2A, MUSTN1, S1PR1, SFTPC, GPM6A, COL13A1, CELF2, AGER, ADRB1, TEK, CAV2, STX11, CA4, KANK3, TNNC1, PECAM1, VIPR1, GDF10, CD36, ENTREP1, WWC2, ASPA, MYH10, DOCK4, VEGFD, GRK5, ADH1B, RHOJ, ARHGAP6, PTPRB, RAMP3, ANGPTL1, TMEM100, MFAP4, DUOX1, TACC1, PLEKHH2, VGLL3, RGCC, SPTBN1, CAVIN2, PLA2G1B, EMCN, SUSD2, HEG1, C1QTNF7, DLGAP5, ABI3BP, CAV1, ADGRD1, LMOD1, SLC1A1, ADARB1, FCN3, TNS1, PALMD, ALKAL2, CLIC5, FHL1, ANLN, AOC3, TGFBR3, DLC1, PPP1R14A, EDNRB, LDB2, MMRN2, PTPN21, SYNE1, EIF1, SCN4B, CYP4B1, MMP28, ITIH5, NEK2, SORBS1, CDH5, JAM2, LRRC36, MYOCD, ABCA8, ROBO4, FOXF1, RECK, FHL5, UBE2T, RASGRF1, SLC6A4, NUF2, GINS1

Column: pone.0010312.s003.xls-Sheet1-Gene_Symbol_before_2008
Genes (132): PLA2G1B, SORBS1, PDZD2, VEPH1, LRRC36, ATP5PF, BTNL9, PTPRB, EMCN, C1QTNF7, SPTBN1, CAV2, ZNF385B, CAV1, CD36, DUOX1, COL13A1, TACC1, TCF21, SCARA5, FOXF1, ANLN, EDNRB, ADAMTS8, ATP1A2, SFTPC, TMEM100, ITIH5, EIF1, COL6A6, PDE5A, TNNC1, RGCC, GLDN, GRK5, HPGD, SCN4B, RAMP3, FAM107A, KANK3, LDB2, CDC20, PLEKHH2, MMRN2, AGER, SORBS2, ANGPTL1, MTARC2, ASPM, DLGAP5, VGLL3, INMT, CLDN18, SUSD2, FHL1, KANK2, PODXL, PALMD, GPM6A, DLC1, EPAS1, PECAM1, MYOCD, SH2D3C, TEK, NUF2, MFAP4, ARHGAP6, FCN3, PTPN21, SLC1A1, HEG1, CA4, UBE2T, FILIP1, CDH5, ACADL, CYP4B1, CELF2, UBE2C, KIF2C, CCNB1, MYH10, MMP28, PPP1R14A, TRAPPC5, WWC2, ADARB1, SYNE1, AOC3, ABCA8, TPX2, IGSF10, STIMATE, PRSS23, CCNB2, TOP2A, ADRB1, ADIRF, JAM2, VEGFD, ENTREP1, ABI3BP, CAVIN2, PALM2AKAP2, TNS1, PCLAF, RECK, ADGRD1, GINS1, DOCK4, ASPA, MAMDC2, CLIC5, GDF10, HSD17B6, ADH1B, TGFBR3, VIPR1, RHOJ, ROBO4, FHL5, FABP4, FMO2, RASGRF1, TNXB, ADRB2, STX11, GKN2, MAD2L1, NEK2, LMOD1

Column: pone.0010312.s002.xls-Sheet1-Gene_Symbol
Caption: in supervised analysis, we identified sets of thousands to hundreds of probe-sets characterizing NSCLC (**Table S1**)  NSCLC Tumor Signature (the longest) T∶N ratio Ratio of average expression in NSCLC samples/normal lung tissue T mean 2log transformation of mean expression value in NSCLC samples (average of all NSCLC and normal lung tissue = 0). N mean 2log transformation of mean expression value in normal lung tissue samples (average of all NSCLC and normal lung tissue = 0). T SD Standard deviation of mean expression value in NSCLC samples N SD Standard deviation of mean expression value in normal lung tissue samples.(0.21 MB XLS)  Click here for additional data file
Genes (690): CELF2, H2BC9, RRAD, TPD52, RAB11FIP1, ATP1A2, FAR2, CFTR, NCAPD2, SMAD6, LMO2, GNAQ, PSAT1, KDR, PDLIM2, DST, CLEC14A, DOCK11, STXBP6, CXCR2, KANK3, DLGAP5, PRICKLE2, S100A10, CENPF, PLN, PPAT, ETS2, CCDC9B, RAD54L, NHSL1, ANGPT1, CNR1, FOSB, TEK, BUB1, RRAS, ACADL, FABP4, NACC2, ARHGEF26, CSRNP1, UBE2T, PDLIM3, CFD, TLR4, NUSAP1, GIMAP6, RHOB, EEF1A1, MSRB3, CD302, FCN3, DMAC2, CAT, TAL1, LAMC3, PBK, BMP5, AURKB, CCDC34, MCM2, CCNB1, CXCL3, KIF2C, HECW2, RGS13, CDT1, ABCA8, PHACTR2, RAMP2, SCN4B, TOP6BL, VSIG4, PROS1, NTN4, EMP1, HSPA12B, MKI67, PPBP, KLF4, CCDC85A, GGT1, GINS2, SLIT2, PIK3R5, ARHGAP6, KIF4A, RFX2, LIMCH1, DSP, TIMP3, MSI2, RAD51AP1, IL6ST, KCNJ15, PCLAF, TMEM108, LMOD1, DEPDC1, LHFPL6, HHIP, RFTN1, MMP12, CAV2, H2BC5, CLIC5, VIM, ADARB1, AOC3, SLC39A8, ITGA8, CDC20, PKNOX2, CDC45, ERBB4, NR3C2, ATAD2, ID4, MAOB, ICAM2, FANCI, VWF, LDB2, GDF10, MCM10, WWC2, CPB2, SFTPC, SYNPO2, FRY, CYBRD1, PIMREG, GALNT18, KL, ZFP36, FAM199X, C16orf89, AKAP13, TMEM273, SPAG5, MAOA, LONRF3, ZBED2, JAM2, GREM1, HELLS, PLA2G1B, ADAMTSL4, ARGLU1, MELK, FGFR4, RNASE4, CCDC69, CENPA, KNL1, PRC1, ENG, RPS6KA2, CYRIA, LRRK2, ARAP2, ITIH5, ALDH3B1, IL33R, BUB1B, PTPRM, DIAPH2, CDCA5, EDN1, LRRC32, SMURF2, PRKCE, STX11, C5AR1, C14orf132, EOGT, FERMT2, FGF2, GIMAP8, LRRC36, RMDN2, LPL, ALDH2, GPR4, LGALSL, ADAMTSL3, RTKN2, ADGRL2, KNTC1, IRX2, COL13A1, SELENOI, OMG, VAPA, OGN, FAM20A, TPPP, CAMK2N1, COL4A4, EIF4EBP1, FIBIN, NCKAP5, STOM, ACOXL, HEG1, TROAP, CD300LG, DAB2, SLC26A9, PLLP, NCAPG, CAVIN1, POLQ, SLC22A4, CX3CL1, GPD1L, UBE2I, PRKCH, SLC2A1, MCM4, KLF2, MMP28, F12, GPX3, SPTBN1, CPED1, ABI3BP, GPM6A, RBMS3, TBX5, TMPRSS2, ERG, AURKA, FCN1, HJURP, HMGB3, TMEM47, CD59, CA4, HOXA5, RAPGEF5, CFAP210, ZNF385B, TRIP13, PALMD, ALKAL2, RRM2, A2M, DPYSL2, SPP1, NCAPH, ODAM, AGTR1, COLEC12, SPARCL1, SEMA6A, TMEM243, TYRP1, HIGD1B, PNPT1, DOCK9, CASQ2, SUSD2, CLEC3B, MTARC2, MSR1, GPIHBP1, SCARA5, TOP2A, SH3BP5, PGM5, NIPSNAP1, GAB1, CLU, CAPN3, SH2B3, SPIDR, ADH1B, ESAM, THBD, DRAM1, PODXL, CYYR1, GPM6B, GLDN, SCN1A, ELAPOR2, EFEMP1, LRRFIP1, PMP22, SPATS2, CCNB2, NEBL, CYS1, SPOCK2, CCNA2, MS4A14, DEPDC1B, TCF21, ROBO4, AK1, C1orf21, TGFBR3, MYOCD, ECE2, FOXF2, QKI, AQP4, USP53, SLC1A1, EIF1, CDH19, KRT4, PRELP, UBE2C, CTHRC1, DAPK1, EZH2, ENTREP1, PIP5K1B, INMT, CYP4B1, MT1M, RFC4, CCL23, PEBP4, CENPE, RNASEH2A, LIFR, VEGFD, JAML, DUOXA1, FMO2, FBLN5, CGNL1, COL4A3, CDCA3, TNPO1, DES, MYADM, CLDN5, KAT2B, GRIA1, ACE, HMMR, UTRN, DOCK4, PCOLCE2, GHR, TIMELESS, NOSTRIN, FRMD4B, RHOJ, PDZD2, LDLR, MGLL, COL11A1, AQP1, SAP18, KIF15, CCBE1, TOX2, ACSS3, PPP1R15A, TMEM204, SRPX, CDKN3, PAPSS2, KIF20A, KLF6, VIPR1, MYRF, UCK2, PECAM1, ADIRF, TK1, GATA6, MME, PFN2, WIF1, FOXM1, KANK2, MAMDC2, TMPO, NEGR1, FOS, EMCN, CNTN6, ECRG4, ROR1, AGER, CD52, TMEM139, CENPN, CEP55, COL6A5, SEMA3G, RETN, NTRK3, ABCA6, SGCG, NCAPG2, CALCRL, PPP1R14A, PELO, CDH5, JCAD, EPB41L4A, RECK, UHRF1, ADGRG6, ARHGAP29, TMEM100, CAVIN2, CA2, FLI1, ANO6, LAMA2, PLEKHH2, CAV1, TPX2, REEP5, KIF18B, CRTAC1, HSD17B6, RAI2, SGMS2, NUF2, IL18RAP, CD83, S1PR1, ARRB1, IGSF10, SYNE3, SORBS1, PLAC9, EXO1, EML1, EDNRA, ARHGEF10, ANOS1, DLC1, SOX7, NDNF, WFDC1, CD47, RAPGEF4, MYH10, P2RY14, ADAMTS8, FHL1, HBEGF, ACADSB, CCN5, MCEMP1, PAQR5, LMCD1, ANXA3, CDC25A, FZD4, ALOX5, GTSE1, CKAP2, ZFPM2, IL6R, CPM, ASF1B, TPPP3, VGLL3, SELENOP, REPS2, RASAL2, JDP2, PDE5A, KIF14, TGFBR2, SEMA5A, SFTPD, AKAP12, ABCA3, IL33, SOX17, KLF9, GRAMD2A, DTL, GKN2, CRIM1, SLCO2A1, PAFAH1B3, CHRDL1, FHL5, TBX2, IFT57, FAM162B, HLA-E, KIF23, PTPRB, PLPP3, SLC11A1, FAS, HBB, CACNA2D2, OLR1, DKK2, PCDH9, PRKG1, GGTLC1, DUSP1, AOX1, CLEC2B, CITED2, ARHGEF6, SLC14A1, ECM2, CAB39L, MS4A7, MS4A2, SYNE1, MYH11, ADAMTS9, RAMP3, LTBP2, MMRN2, ADGRF5, PLK1, RACGAP1, UPK3B, ZWILCH, F8, BIRC5, SPATA18, NEXN, CCDC141, SORD, AHNAK, RASSF2, LRRN4, CLDN18, FCER1A, CDC6, GUCY1A1, TRIM59, ANKRD29, GINS1, HPGD, RASGRF1, TNS1, CLIC3, ADGRL4, FAT3, MMP19, FHDC1, EPAS1, IGF2BP3, PALM2AKAP2, ITM2A, SAMD4A, TTK, SH3D19, FAM184A, HSPB8, SNX25, SELENBP1, IL18R1, KCNK3, CHEK1, CFLAR, ADRB2, CD93, COX7A1, PNISR, BMP2, FAM107A, ROBO2, CDO1, HLF, RALGAPA2, KDM5B, NDC80, GPT2, CKS1B, RERG, VEPH1, ACKR1, TIE1, ATP13A4, SMAD7, SFXN1, AFF3, LILRA2, MAD2L1, TTC28, FEN1, SHE, CDKL2, OIP5, KIF11, ARHGAP44, PPARG, TRPV2, CARD6, PTPN21, ADAMTS1, NEK2, RAD51, SCEL, MAL, ADGRD1, CDCA7, FBP1, P3H2, DMD, GLIPR2, ZBTB16, MAGI3, TNNC1, C1QTNF7, CREB5, CX3CR1, PAICS, EDNRB, KCNT2, LEPR, RNF125, SH2D3C, TACC1, TYMS, PLSCR4, DUOX1, FOXF1, MARCO, FILIP1, CXCL2, CCDC68, ZWINT, NPNT, CENPU, MUSTN1, SASH1, ASPA, SERTM1, ADRB1, GADD45B, SAMD9L, ALOX5AP, ECT2, SELP, FGR, FAM13C, SRD5A1, ARHGAP18, SLC46A2, SAPCD2, FBXO32, CDCA2, LATS2, ANGPTL1, GSAP, RGCC, RMI2, CFL2, SH3GL3, COL6A6, CEBPD, LYVE1, CDCA8, ADCY9, C1orf116, CHI3L2, MFAP4, DISP1, HYAL1, ASPM, EMP2, SLC6A4, OLFML1, C7, TBX3, CD36, TFPI, ACVRL1, MYBL2, BTNL9, STIL, ANLN, GRK5, ADTRP, POLE2, PTTG1

Column: pone.0010312.s002.xls-Sheet1-Gene_Symbol_before_2008
Genes (671): QKI, SLC11A1, DEPDC1, DLGAP5, ASPA, TRPV2, SPATS2, SOX17, HBA1, CHEK1, SPARCL1, EIF4EBP1, CDT1, TTC28, CLU, MTARC2, REEP5, GPD1L, SLC26A9, GATA6, RECK, OGN, MCM10, SUSD2, PDLIM3, CLDN18, HYAL1, C1orf21, LAMA2, KNTC1, NME1, NDNF, C1QTNF7, KCNJ15, STX11, TLR4, DAPK1, EMP1, CALCRL, ZWINT, TAL1, ANO6, FABP4, EMCN, LRRN4, POLQ, KLF6, ADRA1A, SCEL, GKN2, DMD, FOXF1, CLEC2B, LDLR, PPAT, ECT2, ADIRF, AGTR1, PEBP4, ABCA6, KIF14, IRX2, KIF4A, ANXA3, CFL2, RAD51, MELK, TBX2, ABCA3, CD83, MAGI3, ARHGEF26, RRAS, TBX3, C14orf132, WWC2, SLC15A2, ZWILCH, PTPN21, PPARG, CAVIN2, UCK2, DKK2, ARHGAP29, EDNRB, ADGRD1, PDLIM2, HPGD, PNPT1, RRM2, PBK, RASAL2, FAM20A, F12, HSPB8, PIMREG, CA4, FANCI, EML1, ADARB1, KIF20A, MSRB3, HBA2, VEPH1, NEK2, RAPGEF5, ACADL, SLC2A1, PLSCR4, MCM2, DST, KDR, SH3BP5, CXCL2, ANKRD44, NTN4, CAV1, CCN5, SNX25, NCAPH, CGNL1, CAB39L, IGF2BP3, CKS1B, ADAMTS1, CA2, ALOX5, RNASE4, ALDH2, NUF2, SOX7, BTNL9, DNAH14, GPX3, RPS6KA2, HLA-E, GRK5, RFTN1, NCKAP5, KLF2, NR3C2, CPM, CENPE, DUSP1, ACOXL, ESAM, CAMK2N1, GNAQ, ECRG4, SLC6A4, GREM1, FLI1, LYVE1, FBXO32, PNISR, ARHGAP18, WFDC1, DEPDC1B, DISP1, EXO1, ABCA8, KLF9, MYH10, SMAD7, CCNB2, SORBS1, COL11A1, PAICS, FAS, EIF1, EOGT, RAPGEF4, FCER1A, LHFPL6, RALGAPA2, TPPP, NCAPG2, EDNRA, KDM5B, GPT2, SLCO2A1, ANOS1, C5AR1, FAM162B, LMO2, ICAM2, GALNT18, PRKCE, ANGPTL1, SH2B3, FRMD4B, RASGRF1, KIF2C, KL, GINS2, CYP4B1, CENPU, SH3D19, TIMELESS, ANKRD29, MARCO, DOCK4, UTRN, GUCY1A1, RFC4, ZBED2, CLEC14A, ROR1, SMURF2, FOXM1, VIM, NUSAP1, MS4A2, IL18RAP, LEPR, VWF, AQP1, SORD, SAP18, CDCA8, CDC6, FAM13C, KANK2, PAPSS2, KLF10, TTK, MAOA, MMP12, CASQ2, P2RY14, FAM184A, VGLL3, PROS1, AK1, GPI, CKAP2, CYBRD1, CCNA2, TMEM100, MSR1, TEK, A2M, TYMS, AFF3, TMPO, CTHRC1, POLE2, RHOJ, CCDC69, LMOD1, TMEM47, MFAP4, RHOB, DRAM1, H2BC5, MMRN2, CAT, CNTN6, SHE, AKAP12, STIL, FGR, SWT1, MUSTN1, C7, PELO, ANGPT1, FAM199X, TGFBR2, STXBP6, HEG1, TMPRSS2, MCEMP1, CACNA2D2, AURKA, CHI3L2, TPPP3, SGCG, ARHGEF6, RMDN2, PTPRB, FCN3, VIPR1, SPTBN1, TRIM59, CEBPD, TYRP1, ENG, SEMA3G, SELENOI, ENTREP1, PDE5A, SFXN1, KIF11, DPYSL2, TIMP3, FOS, ROBO4, FBLN5, MS4A14, SORBS2, EPB41L4A, DIAPH2, PLA2G1B, PAQR5, ITIH5, UBE2T, GIMAP8, PFN2, RASSF2, CENPA, RGCC, MYOCD, ADRB2, TGFBR3, SASH1, KIF23, IL33, CDC25A, LRRC36, ERG, GLDN, ARHGAP6, WIF1, ERBB4, DUOXA1, CSRNP1, AKAP13, CDCA7, GLIPR2, PLEKHH2, PLLP, LIFR, ADAMTS9, CLDN5, ITGA8, NDC80, GRAMD2A, SLC22A4, FAM107A, TCF21, H3-3B, DSP, CENPN, EEF1A1, SELENBP1, LGALSL, SELP, EDN1, CD93, ZFPM2, THBD, CELF2, KCNT2, LMCD1, SLC1A1, CDKN3, BTG1, PRKG1, TOP2A, FOSB, GPM6B, ZNF385B, NHSL1, ZBTB16, FCN1, PAFAH1B3, CDH5, SYNE1, IGSF10, PTPRG, ACADSB, BMP2, IFT57, FBP1, CDCA3, CXCL3, VAPA, SPIDR, AGER, COL13A1, AOC3, GPM6A, IL33R, ASPM, SPATA18, LDB2, CDH19, ACVRL1, EFEMP1, RMI2, PHACTR2, ID4, DTL, CLEC3B, MYADM, FGFR4, RACGAP1, REPS2, PRSS23, LATS2, CAV2, PSAT1, TIE1, CNR1, DES, S100A10, COL4A3, FAR2, CD52, GAS6, ALOX5AP, HECW2, ADAMTSL4, VSIG4, PCOLCE2, TPX2, FEN1, SYNPO2, TLNRD1, RNASEH2A, RRAD, NOSTRIN, P3H2, CCDC85A, BUB1B, SELENOP, RGS13, KCNK3, TOX2, DOCK11, ROBO2, PDZD2, CXCR2, LRRK2, CYYR1, PCLAF, KAT2B, MCM4, IL6ST, CD302, RAD51AP1, LTBP2, SRD5A1, LAMC3, GIMAP6, NPNT, FMO2, AOX1, FAT3, FHL5, MAD2L1, PPP1R15A, COX7A1, AURKB, JCAD, CDO1, GGTLC1, GPR4, CCL23, TMEM108, PLK1, OIP5, FERMT2, JAML, EZH2, HELLS, ADGRF5, GHR, CCDC34, ARRB1, HMGB3, CDC20, FZD4, SCN1A, CHRDL1, ADGRG6, PKNOX2, PALMD, RAMP2, HSPA12B, ELAPOR2, CENPF, FRY, CAPN3, SCARA5, PGM5, CD300LG, DUOX1, PLAC9, SPOCK2, TBX5, BUB1, CX3CR1, CAVIN1, ETS1, SLIT2, TNXB, ABI3BP, SFTPC, CDCA5, HHIP, HMMR, ACKR1, TROAP, CRIM1, ARHGEF10, MSN, SRPX, AHNAK, ACE, PMP22, MAMDC2, KNL1, TMEM243, RERG, PIP5K1B, SPP1, PRICKLE2, TK1, RBMS3, ANLN, ALDH3B1, KANK3, EMP2, RFX2, AQP4, CCBE1, RAD54L, DLC1, MMP28, MYRF, CRTAC1, GTSE1, LPL, KLF4, IFT140, PLN, CREB5, HBEGF, MGLL, ADCY9, MSI2, IL18R1, UBE2I, ATAD2, SPRY4, CLIC5, NEXN, UPK3B, CPB2, SH3GL3, RTKN2, RAB11FIP1, TNS1, SYNE3, PRC1, RAI2, SMAD6, GGT1, JDP2, MME, EPAS1, CD59, PHACTR1, COLEC12, PRKCH, H2BC9, TPD52, GOLGA1, LILRA2, BIRC5, ATP13A4, CEP55, GDF10, INMT, SLC14A1, PTTG1, ARAP2, TNPO1, SH2D3C, LRRFIP1, HSD17B6, ETS2, MYBL2, VEGFD, OLR1, PIK3R5, SPATA6, SEMA6A, F8, JAM2, RAMP3, NEGR1, PRELP, ITM2A, HLF, DAB2, CFD, LRRC32, CDC45, ADAMTSL3, DOCK9, PCDH9, MKI67, MT1M, CFTR, ECM2, PPBP, SAMD9L, FOXF2, ATP5PF, KRT4, COL4A2, CCNB1, HIGD1B, OLFML1, UHRF1, ADGRL2, MYH11, MS4A7, SLC39A8, FUT1, TMEM139, TACC1, PLPP3, HBB, PODXL, TNNC1, STOM, ADGRL4, CX3CL1, FHL1, CD36, CDCA2, SAMD4A, SCN4B, PECAM1, ZFP36, GINS1, SFTPD, TFPI, NIPSNAP1, ATP1A2, TMEM204, ADTRP, TMEM273, FILIP1, MAOB, RETN, SPAG5, ADAMTS8, CD47, GADD45B, HOXA5, MAL, SLC46A2, FGF2, CCDC68, TRIP13, SAPCD2, BMP5, PPP1R14A, CITED2, CYRIA, ODAM, ADH1B, CARD6, CFLAR, PTPRM, ASF1B

Column: pone.0010312.s004.xls-Sheet1-Gene_Symbol; pone.0010312.s004.xls-Sheet1-Gene_Symbol_before_2008
Caption: NSCLC with an accuracy of 98%, using Prediction Analysis of Microarrays (Fig. 2B and **Table S3**)  NSCLC Tumor Signature (short) T∶N ratio Ratio of average expression in NSCLC samples/normal lung tissue T mean 2log transformation of mean expression value in NSCLC samples (average of all NSCLC and normal lung tissue = 0). N mean 2log transformation of mean expression value in normal lung tissue samples (average of all NSCLC and normal lung tissue = 0). T SD Standard deviation of mean expression value in NSCLC samples N SD Standard deviation of mean expression value in normal lung tissue samples.(0.02 MB XLS)  Click here for additional data file
Genes (5): AGER, TOP2A, CA4, GKN2, FAM107A

Column: pone.0010312.s006.xls-Sheet1-Gene_Symbol
Caption: the second pathology review. The optimized signature gene set consisted of 75 probe sets (**Table S5**)  NSCLC Histology Signature (short) ADC∶OT ratio Ratio of average expression in ADC samples/the other NSCLC samples (SCC and LCC) SCC∶OT ratio Ratio of average expression in SCC samples/the other NSCLC samples (ADC and LCC) LCC∶OT ratio Ratio of average expression in LCC samples/the other NSCLC samples (ADC and SCC) ADC mean 2log transformation of mean expression value in ADC samples (average of all Erasmus MC samples = 0). SCC mean 2log transformation of mean expression value in SCC samples (average of all Erasmus MC samples = 0). LCC mean 2log transformation of mean expression value in LCC samples (average of all Erasmus MC samples = 0). ADC SD Standard deviation of mean expression value in ADC samples SCC SD Standard deviation of mean expression value in SCC samples LCC SD Standard deviation of mean expression value in LCC samples.(0.03 MB XLS)  Click here for additional data file
Genes (53): TACSTD2, SACK1C, CBFA2T2, ADH7, KRT13, KRT14, S100A2, PKP1, CAPNS2, FGFBP1, HPN, SPRR1A, GRHL3, KRT15, NTRK2, TRIM29, GBP6, ATP1B3, TMPRSS11D, KRT6A, BICD2, SPRR1B, TP63, ALDH3B1, ABCC5, KRT6B, CGN, SLC6A8, VSNL1, FRMD6, SLC2A1, ULBP2, CALML3, KRT16, SPRR3, CLCA2, SERPINB13, GJB6, DAPL1, GJB5, ALDH3A1, KRT17, SLC26A9, S1PR5, FOXE1, DST, KIF1A, SPRR2B, CLDN3, DENND2C, S100A16, S100A11, PTPRZ1

Column: pone.0010312.s007.xls-Sheet1-Gene_symbol
Caption: in diverse solid tumor such as breast and colorectal cancer [27], [28], [29], [30] (**Table S6**)  NSCLC Patient Survival Signature.(0.02 MB XLS)  Click here for additional data file
Genes (14): ADH1C, EXOSC6, COX8C, HSD17B3, TMEM52B, DGKH, ENPP2, MYNN, EIF5A, EGFR, BNC1, XPO7, CPT1A, RNASE7
